Paper: PMC4961964
Gene lists read by software from the paper's tables and supplementary files (Rummagene). Names were converted to human gene symbols, whatever the organism studied; row order is not kept.

Column: srep30381.nxml--Locus
Caption: at key exons during amplification. Haplotypes were assembled using allele calls from HLA Typer (**Table 1**)  Allele typing of the individual generated by HLA Typer (Omixon)HLA-FHLA-VHLA-GHLA-HHLA-KHLA-AHLA-JHLA-LHLA-EHLA-CHLA-BMICAMICBHLA-DRAHLA-DRB9HLA-DRB2HLA-DRB3HLA-DRB6HLA-DRB1HLA-DQA1HLA-DQB1HLA-DOBHLA-TAP2HLA-TAP1HLA-DMBHLA-DMAHLA-DOAHLA-DPA1HLA-DPB1
Genes (20): HLA-DRB3, HFE, HLA-DMB, HLA-F, HLA-DRA, HLA-DQB1, HLA-B, HLA-DPB1, HLA-G, HLA-DMA, HLA-DRB1, MICA, HLA-DOB, HLA-DQA1, HLA-A, HLA-DOA, HLA-E, MICB, HLA-C, HLA-DPA1
